Source: Rummagene, which extracts columns of genes from supplementary tables. Genes are given as human symbols even where the study used another organism, and not in the table's order.

Genes (119): RORA MAP3K5 KIFAP3 DAXX YWHAB THBS1 PKN2 MAD2L1 RARA FHL2 FLOT1 YWHAE BCL2 PIK3R2 IGFBP6 LRP1 PPARG PFKFB2 INSRR NCOA1 PRKCZ YWHAQ STAT5A BRCA1 GRB7 PRKCD PIK3CA NCOA3 RB1 BAD NCOR2 TUBA1A NRIP1 RAD51 SHC1 CSK NR3C1 AR HNF4A MED1 AKT1 CD47 UBTF CEACAM1 PPARGC1A PTPN6 IGFBP3 AKT2 EIF4E NR2F1 GRB2 PGR RAN MAPK8 CBL INS EIF4EBP1 PRKCI PIK3R1 MAPK3 ROCK1 JAK1 PTPRF SRC PPP2CA UBR5 CAV3 IGF1 F2RL2 GRB10 RASA1 PTPN11 ITGB1 STAT3 NCOA6 MAPK1 IGFBP1 IGFBP2 STX4 INSR SOCS2 THRA KIF3B IGFBP4 NCK1 IRS1 SOS1 STAT5B SOCS3 RAF1 PTPN13 PDPK1 TSC2 IRS2 NISCH SOCS1 PLEKHA1 IGFBP7 STAT1 GAB1 CCNE1 PARD6A FYN AP3S1 VDR ESR2 PSMC5 NR0B2 RXRA DOK1 CAV1 CRK JAK2 TSC1 YWHAZ PLCG1 MED24 NCOA2 KIF3A
Column: pgen.0030096.sd005.xls-Dataset_S5-Symbol
Caption: and NR-HD contained individually nonsignificant genes despite being identified as cumulatively differentially expressed sets (**Dataset S5**)  IS-HD and NR-HD Gene Significance Values in the 67 ConditionsThis table contains the significance values of all genes in IS-HD and NR-HD for each of the DGAP conditions, prior to multiple-testing correction. The first four columns list the human gene symbols, Entrez Gene databank identification numbers, membership in IS-HD, and membership in NR-HD. The remaining 67 columns, indexed by condition identifiers, give the significance values of the genes in each condition.(165 KB XLS)  Click here for additional data file

Genes (77): CSK PIK3R1 NCK1 NISCH STAT3 SHC1 AKT1 SOCS3 STAT1 GRB7 MAPK8 BCL2 GRB10 PLCG1 SOS1 RASA1 STX4 STAT5A KIFAP3 PLEKHA1 PTPN6 ITGB1 CAV3 SOCS1 JAK1 DOK1 FLOT1 CAV1 EIF4E SRC TUBA1A AP3S1 INSR YWHAE AKT2 MAD2L1 CEACAM1 IGFBP1 IGFBP3 MAP3K5 IGFBP4 IGFBP6 YWHAZ PTPRF ROCK1 PARD6A KIF3A RAF1 CBL F2RL2 RAD51 PIK3R2 MAPK1 KIF3B CRK PDPK1 FYN GAB1 YWHAB UBTF THBS1 PPP2CA JAK2 PRKCZ SOCS2 MAPK3 LRP1 PKN2 GRB2 IRS2 NR0B2 IGFBP7 TSC2 PTPN11 PRKCD YWHAQ IGFBP2
Column: pgen.0030096.sd004.xls-is-GENE1
Caption: feature of type 2 diabetes. It is therefore notable that the IS-HD gene set (**Dataset S4**)  The IS-HD Gene Set and Protein–Protein InteractionsThis table includes all members in the IS-HD gene set and lists all edges in the IS-HD functional subnetwork. Gene members are referenced by their National Center for Biotechnology (http://www.ncbi.nlm.nih.gov) gene symbol. The genes in the first column share an edge with those in the second. Genes without a partner in the second column are disconnected in the functional subnetwork.(17 KB XLS)  Click here for additional data file

Genes (58): SRC CAV1 GRB2 KIF3A BAD PIK3R1 RASA1 ITGB1 INSR PKN2 IRS1 SOCS1 JAK2 RAF1 TSC2 IGFBP3 GRB10 PTPN11 IGF1 NCK1 KIFAP3 MAP3K5 CRK THBS1 GRB7 PIK3R2 EIF4EBP1 PRKCI STAT1 YWHAZ FYN PRKCD STAT5B TSC1 INS BCL2 PTPRF STAT5A IRS2 PRKCZ MAPK1 YWHAQ STAT3 AKT1 CD47 CBL PTPN6 PLCG1 YWHAB MAPK8 YWHAE GAB1 INSRR PFKFB2 PIK3CA SHC1 PTPN13 SOCS3
Column: pgen.0030096.sd004.xls-is-GENE2

Paper: PMC1904360
